Paper: PMC12297343
Source: Rummagene, which extracts columns of genes from supplementary tables. Genes are given as human symbols even where the study used another organism, and not in the table's order.

Column: 42003_2025_8507_MOESM4_ESM.xlsx-gene_modules-Gene_modules_related_to_Figure_4
Genes (397): ACTB ACTG1 ADD3 ADGRG1 AFF3 ALDOA ALOX5AP ANGPT2 ANLN ANXA1 ANXA2 APP ARHGDIB ARPC1B ASF1B ASPM ATAD2 AURKB BACH2 BIRC5 BLK BTG1 BUB1 BUB1B CALM1 CAMK4 CAPG CAPS CAPSL CATIP CCDC190 CCL1 CCL4 CCL5 CCNA1 CCNA2 CCNB1 CCNB2 CCNB3 CCNF CCR2 CCR4 CCR5 CCR7 CD2 CD226 CD244 CD4 CD40LG CD5 CD52 CD74 CD79A CD8A CD96 CDC20 CDC45 CDC6 CDCA2 CDCA3 CDCA5 CDCA7 CDCA8 CDK1 CDK14 CDKN3 CENPA CENPE CENPF CENPN CENPT CENPU CERS6 CFAP144 CFAP300 CFAP90 CFL1 CHAF1B CIBAR2 CIMAP1B CIMIP1 CIMIP2B CIT CKAP2 CKAP2L CKS1B CLSPN COTL1 COXFA4L3 CST7 CTLA4 CTSW CX3CR1 CXCR3 CXCR6 CXXC5 CYRIA DDC DEPDC1 DEPDC1B DIAPH3 DLGAP5 DNAAF6 DTL DUT DYNLRB2 DYNLT4 E2F8 ECT2 EFHC1 EGR2 EPB41 EVL EXOC3L2 EZH2 FAM216B FAM81B FAM89A FAU FBXO5 FCER1G FCRL6 FEN1 FFAR2 FGR FMO3 FOXJ1 FOXM1 FOXP1 FSCN1 FTL GAPDH GBP1 GCNT4 GEN1 GINS1 GNLY GPX1 GPX2 GTSE1 GZMA GZMB GZMH GZMK GZMM H1-3 H2AC12 H2AC20 H2AC21 H2AC4 H2AC6 H2AX H2BC11 H2BC18 H3-3A HDAC9 HJURP HLA-DRA HMGB2 HMMR HPGD HSP90AB1 HVCN1 ICOS ID2 ID3 IFI6 IFIT1 IFIT3 IFNGR2 IKZF2 IL10 IL21 IL26 IL2RA IL2RB IL6ST IL7R IL9R IMMP2L INCENP IRF7 ISG15 ISG20 ITGAM ITGB1 ITM2C JAML KCTD12 KIF11 KIF14 KIF15 KIF18A KIF18B KIF20A KIF20B KIF22 KIF23 KIF2C KIF4A KIFC1 KLF2 KLRG1 KLRK1 KNTC1 KRT18 KRT8 LAG3 LAPTM5 LAT2 LCK LCP1 LEF1 LGALS1 LIX1 LMNB1 LPL LRRC46 LTBP1 LY6E MAD2L1 MAML3 MASTL MCM2 MCM3 MCM4 MCM5 MCM7 MELK MORN2 MORN5 MTBP MTFR2 MX1 MX2 MXD3 MYBL2 MYC MYL12A MYL6 NAV3 NCAPD2 NCAPG NCAPG2 NCAPH NCR1 NDC80 NEIL3 NEK2 NKG7 NR4A1 NR4A2 NUF2 ORC1 PBK PCLAF PDCD1 PDCL2 PDK1 PELI2 PIERCE1 PIK3AP1 PIK3C2B PIMREG PLK1 PLK4 PLP2 PLVAP PMF1 PRC1 PRF1 PRR11 RAC2 RACGAP1 RAD51 RAD51AP1 RALGPS2 RAP1GAP2 RASA3 RASGEF1A RASSF3 RDX RFLNB RGS1 RHEX RIBC2 RIGI RIIAD1 RIPOR2 ROPN1L RPL11 RPL15 RPL18A RPL22 RPL23 RPL24 RPL26 RPL27 RPL28 RPL32 RPL34 RPL35 RPL35A RPL36 RPL37 RPL38 RPL6 RPLP0 RPLP1 RPS11 RPS12 RPS14 RPS15 RPS15A RPS18 RPS19 RPS25 RPS26 RPS27A RPS28 RPS29 RPS3 RPS3A RPS4X RPS5 RPS7 RPSA RSAD2 RSPH1 RSPH14 S100A10 S100A11 S100A4 S100A6 S1PR1 S1PR5 SAMSN1 SATB1 SCML4 SELL SEMA6D SFTA2 SGCA SGO1 SGO2 SH3BGRL3 SHCBP1 SKA1 SLAMF1 SLC4A4 SMC2 SNTN SOX13 SPA17 SPACA9 SPAG5 SPATA18 SPC24 SPINT2 SRGN STMN1 SYTL3 TCF19 TCF7 TESC TK1 TMSB10 TMSB4X TNFRSF18 TNFRSF25 TNFRSF4 TNFRSF9 TNFSF11 TOP2A TPT1 TPX2 TRAT1 TROAP TTK TTLL9 TUBA1B TUBB TUBB4B TXK UBA52 UBB UBE2C UBE2S UBE2T UBXN10 UCP2 UHRF1 VIM WDR38 YBX3 ZNF367 ZNF683
